Paper: PMC3418576
Source: Rummagene, which extracts columns of genes from supplementary tables. Genes are given as human symbols even where the study used another organism, and not in the table's order.

Column: 1742-2094-9-149.nxml--Name
Caption: Engine Tetrad Peltier; MJ Research, Waltham, MA, USA. For the analysis of PCR products, **1**  List of PCR primers used in the studyReverse transcriptase PCRLRP1PAI-1TLR2TLR6Dectin-1β-actinReal-time PCRGAPDH
Genes (5): GAPDH, LRP1, SERPINE1, TLR2, TLR6
